Paper: PMC8261504 (part 72 of 183)
Source: Rummagene, which extracts columns of genes from supplementary tables. Genes are given as human symbols even where the study used another organism, and not in the table's order.

Column: ADVS-8-2101458-s013.xlsx-S_Table_8_3_GSE21032-Unnamed_245
Caption: Supporting Table 8.3  Click here for additional data file
Genes (307): ABLIM3, ABTB2, ACADVL, ACP5, ACTL6A, ACTN4, AEN, ALAS1, ALDH1A3, ANKFN1, ANXA5, ANXA7, AOX1, APEX1, ARF1, ARFGAP2, ARHGAP19, ASPM, ATP2A2, ATP9B, B4GALT6, BANP, BHLHE40, BMAL2, BSPRY, BUB1, C19orf25, C1GALT1, C1orf115, C1orf198, CAB39, CACNA1B, CALCOCO2, CALD1, CALML4, CAMK2A, CCDC22, CCL17, CCN5, CCNB1, CCNE1, CCPG1, CD68, CD9, CDC20, CDC5L, CDH8, CDKN2AIP, CENPN, CENPV, CEP43, CFC1, CFD, CHRNA5, CKS1B, CLDN9, CLEC3B, CMTM2, COL10A1, COL5A2, COMMD10, COMMD3, COX7C, CREB1, CRYBG2, CS, CSF2RA, CTH, CUL4A, CYP1A1, CYP1B1, DCBLD2, DENND1B, DGCR8, DHCR24, DMKN, DNAJA1, DNAJC3, DUSP5, DUT, EBP, ECI2, EHD3, EIF2D, ERCC1, ERF, ERGIC3, FAM13A, FAM234B, FANCG, FARSB, FAXC, FGFRL1, FHL2, G6PD, GCHFR, GCSH, GFRA3, GLG1, GNAI1, GNG13, GSTM3, H2AC17, HBEGF, HEBP1, HELB, HIP1R, HMGCS1, HMGN5, HMOX1, HS2ST1, HSD17B2, ID4, IDI1, IFIT3, IGFBP3, IHH, IL10RB, IL33, IL33R, IMP4, IRF2, IRF8, ISCA2, ISG15, ITGA6, JOSD1, KIF20A, KLHDC3, KLK3, L1CAM, LAMA4, LAPTM4B, LILRB4, LINGO1, LOXL3, LTB, LYZ, MAGT1, MAP3K14, MAPK3, MBNL2, ME3, MED10, MEGF8, MET, MFSD6, MICAL1, MLYCD, MRPL35, MRPL47, MSH3, MSI2, MTHFD2, MVB12B, MYO9A, NAGPA, NAT2, NDUFS7, NEDD4L, NHLH2, NLRP1, NPC2, NPEPPS, NPW, NR4A1, NRIP1, NRTN, NUP58, NUSAP1, OGA, OR51G1, OR7G3, OTUD5, P2RY2, PAFAH1B1, PAK6, PARVA, PASK, PAX8, PCCB, PCMT1, PDCD4, PDHA1, PDIA6, PDLIM7, PDPK1, PGK1, PHLDA1, PIGP, PIK3R4, PITX1, PIWIL3, PLA2G12A, PLCXD1, PLEKHA1, PLXNB1, POLR3H, PPA1, PPIF, PPM1A, PPP1R14A, PRAG1, PRKCSH, PRMT7, PROM1, PRPF6, PSKH1, PSMD11, PSMD13, PTGES3, PTPN12, PTTG1, PVR, QSOX1, RAB3B, RAB6B, RAB8A, RABGAP1, RB1, RB1CC1, RBMS3, RCSD1, RIMKLB, RNF13, RP2, RSPH3, RSPO3, SAR1B, SCGB1D1, SCNN1B, SDCBP, SECTM1, SET, SFI1, SKAP1, SKIC8, SLAMF7, SLC22A15, SLC4A5, SLC75A1, SLC7A6, SMAD9, SNRNP200, SOCS5, SP140, SPATA19, SPATA20, SPI1, SPIRE1, SRI, SSBP2, SSPN, STC1, STX7, TAB1, TAOK2, TBC1D9, TBL1XR1, TCF7L2, TLL2, TMED3, TMEM51, TNFSF18, TOB1, TPCN1, TRAF3IP3, TRAPPC5, TRIB2, TRIL, TRIM25, TRIP11, TSC22D2, TSLIG3A, TTC39B, TUBA3D, TXNL1, TXNRD1, TYRO3, UAP1, UBE2B, UBE2D2, UBR5, UNC5A, UPB1, USP10, UTF1, VAV3, VCP, VDR, VPS18, VPS45, VPS8, VWA3B, WDR19, WNT8B, XK, XRCC5, YIPF6, ZCCHC14, ZFP36, ZMAT3, ZNF160, ZNF280D, ZNF33A, ZNF84, ZSWIM8

Column: ADVS-8-2101458-s013.xlsx-S_Table_8_3_GSE21032-Unnamed_246
Caption: Supporting Table 8.3  Click here for additional data file
Genes (313): ABCC6, ABHD2, ABL1, ACLY, ACOX1, ACTR3, ADAM10, ADAMTSL1, ADARB1, AGFG1, AIM2, AKAP1, AKAP7, ALG1, ALPG, ANKRD26, APOOL, ARAP2, ARHGAP11A, ARMCX6, ARPC4, ASB3, ATP2A3, ATR, AVPR2, BBC3, BBOX1, BBS4, BCAS1, BCAS2, BCAT1, BECN1, BID, BLMH, BMPR1A, BNIP5, BUB1, BUB1B, CAAP1, CACNB1, CAMK2B, CASP6, CC2D1B, CCDC28A, CCL19, CCL4, CCNB1, CCND1, CCNE2, CCNG1, CCNT2, CCR2, CD52, CDC5L, CDCA7, CDK2AP2, CHRDL1, CIAO1, CKS1B, CLSPN, COL15A1, COMP, CORO1C, COX6A2, CP, CPED1, CRACDL, CRISP3, CRK, CRMP1, CSNK1A1, CTC1, CTSL, CUBN, CXCL8, CYB5A, CYTL1, DCPS, DDX3Y, DGAT1, DLX2, DNAI1, DNAJC9, DNMBP, DPAGT1, DRD5, EAF2, EBF1, EEF2, EGF, EGR3, EIF2A, ELMO1, ENO2, EVX1, EXPH5, F5, FAAP20, FASTKD1, FAT2, FBL, FBXL18, FBXO9, FH, FIG4, FKBP4, FN3KRP, GARIN5A, GFOD1, GHR, GIPR, GLB1L, GLRX, GMNN, GNG4, GPD2, GPT2, GRIK5, GSDME, GSE1, GTF2H4, GUSB, HAPLN1, HBS1L, HELZ, HEPH, HERC4, HLA-DQA1, HOPX, HP1BP3, HPCA, ICAM3, IDH3A, IFITM1, IGF1R, IGF2BP2, IKZF2, IL2, INA, INTS7, IPO13, ITGAE, ITGB1, KCP, KDELR2, KLK8, KPNA1, KPNA2, KRT13, LAT2, LETMD1, LGR4, LHX1, LIMD2, LNPK, LPAR3, LRRC8B, MAGEF1, MALSU1, MAN1A1, MAP3K20, MAP4K4, MBOAT1, ME3, MEA1, MEF2D, MEGF6, MEGF9, MMP15, MMP2, MORF4L2, MPHOSPH6, MRPS31, MSH5, MSRB2, MTDH, MTHFD1, MTX2, MYO10, MYO5A, MYOM2, N4BP1, NACA, NCAPG2, NELL2, NEU4, NLRP4, NOTCH1, NPPB, NR1H2, NR1H3, NR3C1, NSMF, NUB1, OR2Z1, OR7A10, ORC1, P4HA2, PALMD, PDCD6IP, PDLIM7, PENK, PHYHIPL, PI3, PIK3R2, PITPNC1, PLAC8, PLAC8L1, PLCL2, PLEKHA2, PODXL, POU5F1B, PRMT2, PSMB9, PSME1, PUS1, PXMP2, PXMP4, RAB17, RAB20, RAB30, RALGPS1, RAPGEFL1, RBL1, RBP4, RCN1, RCOR3, REPS2, RESP18, RGMA, RGS2, RHOBTB3, RHPN2, RNASEH2A, RNF115, RNF146, RNF183, RNF4, RORB, RPS6KA4, RRM2, RRP1, RSPRY1, SATB1, SBNO2, SCCPDH, SDC2, SDC3, SDHA, SDK1, SEC14L2, SEC24C, SEMA5A, SERPINA3, SERPINE1, SFRP1, SH3TC1, SHC4, SHMT1, SIK3, SIPA1L3, SLC25A22, SLC27A2, SLC71A1, SLCO4A1, SLK, SMARCA2, SMOX, SNRPA, SPARCL1, SPIC, SQLE, SRGAP3, SSTR2, STBD1, SYN2, TCF21, TCIRG1, TDRD3, TFPI, TGFBR3, THOC3, THRA, TIMM13, TIMP3, TIRAP, TK2, TMOD3, TMPO, TMPRSS15, TOM1L1, TP63, TRIP6, TSC22D1, TST, TUBB4B, UBE2D3, UBE2H, UBE2L3, UPP1, WIPI1, WNT2B, XBP1, ZBED4, ZBTB41, ZDHHC24, ZFP36, ZNF33B, ZNF44, ZNF593, ZNF654, ZNF700, ZNF785

Column: ADVS-8-2101458-s013.xlsx-S_Table_8_3_GSE21032-Unnamed_247
Caption: Supporting Table 8.3  Click here for additional data file
Genes (306): ABCB10, ABHD11, ACHE, ADD3, ADGRG1, ADRB2, AGPAT4, AGTR2, AKR7A3, ALDH1A2, ALDH3A2, ALOX5, ANAPC5, ANKS1A, ANP32E, APBA2, APOC1, AQP3, ARF4, ARGLU1, ARL1, ARTN, ATAD2, ATOSB, AXIN2, AZGP1, BCAP31, BRICD5, BTBD2, C8G, CACNA2D4, CACNB2, CALCRL, CAMK1D, CAMK2D, CASP7, CASZ1, CCDC50, CCL20, CCL8, CD1E, CD27, CDKN1C, CELA2B, CHL1, CHRNA4, CITED2, CKAP2, CLCN5, CLDN8, CLSTN2, CNKSR3, COX7B, CRIM1, CTSA, CTSC, CTSK, CYCS, CYP2C18, CYP2D6, DAPK3, DAZAP2, DCP2, DCTN3, DCTN4, DCUN1D2, DDIAS, DEPP1, DGKZ, DKK1, DKK2, DNAJB2, DNAJB6, DOP1B, DPF1, DPT, DPYSL4, DZIP3, E2F6, ECT2, EDIL3, EFNB3, EIF2B4, EIF3L, ELF4, EMC9, EMP3, ENTPD2, EPB41L4A, EWSR1, F3, FAH, FCHSD2, FCN1, FGFR2, FYN, FZD4, GABARAPL1, GADD45GIP1, GCSH, GIPR, GPRASP3, GRAMD4, GSPT1, H2AC25, HABP2, HAPSTR1, HDAC11, HELQ, HLA-A, HLA-DRB1, HMOX1, HOXA10, HOXB6, HSPA13, HSPH1, HTRA1, IFI6, IFIT2, IFT25, IFT52, IFT88, IGF2BP1, IGFBP2, IGFL4, IL15RA, IL20RA, IMMP2L, IPO5, IREB2, ITGA6, JUNB, JUND, KANSL2, KAT6B, KCNA1, KCNK15, KIF1B, KIT, KLF11, KLF2, KLF5, LASP1, LECT2, LMNB1, LONP1, LOXL1, LRG1, LXN, LYPD6, MAF, MAFF, MARCKS, MBOAT7, MDH1, MED31, MGA, MINPP1, MOCS3, MPG, MPP2, MPZL2, MRS2, MST1, MTMR2, MTMR8, MYH11, MYH4, MYH9, N4BP2L1, NARF, NBEAL2, NCOA6, NDUFA9, NDUFS3, NEK2, NEK6, NME4, NMT2, NRARP, NRAS, NUDT1, NUP93, OAS1, OGDH, OLFML3, OR10K2, OR51I1, PABPC3, PABPC4, PCCA, PCGF5, PCK2, PCM1, PF4, PFKP, PGLYRP2, PHLDB1, PIP5K1C, PLAGL2, PLCG1, PLEC, PLEKHB2, PLOD3, PNPLA3, POGLUT3, POLA2, POLE3, POM121, POP4, PPM1F, PRKAR1A, PRNP, PROC, PSMD13, PSME2, PSME3, QKI, RAB40B, RACGAP1, RBM6, RER1, RESF1, RFX5, RHOD, RIMS3, RIN2, RNPEP, ROBO3, RPL10, RPL31, RRP8, RTP1, SAG, SEL1L3, SERPINB5, SESN1, SLC15A1, SLC19A1, SLC20A1, SLC30A1, SLC31A1, SLC39A4, SLC7A11, SLC9A1, SLCO3A1, SLCO5A1, SMAD1, SMARCE1, SORT1, SOS2, SP6, SPOPL, ST3GAL6, STAMBP, STXBP6, SULT2A1, SYNPO, TALDO1, TAX1BP3, TCP11L2, TEK, TFDP1, TFPI2, TFRC, TG, TGFBI, THOC7, THSD4, TNFRSF1A, TNFRSF4, TNFRSF9, TNS1, TOP2A, TOR3A, TPD52L2, TPT1, TRIM28, TRMT1, TRPC7, TUBB2B, TXN, UACA, UHRF1, UPP1, VAMP1, VEGFC, VSIR, VTN, WBP11, WDR77, WIPF1, WNT7B, XBP1, YBX1, ZFAND1, ZKSCAN1, ZNF117, ZNF154, ZNF212, ZNF488, ZNF524, ZNF608, ZSWIM8, ZSWIM9, ZWINT

Column: ADVS-8-2101458-s013.xlsx-S_Table_8_3_GSE21032-Unnamed_248
Caption: Supporting Table 8.3  Click here for additional data file
Genes (299): ABHD5, ACBD3, ACTG1, ACVR1B, ADAM23, ADCK2, ADCY7, ADCY9, ADGRA2, ADM, AKR1C3, AKR7A2, ANKLE2, ANKRD10, ANXA8L1, ANXA9, AP5S1, APEX2, ARHGAP30, ARL4A, ATF5, ATP2B2, ATP5MC3, ATP7A, BDH2, BGN, BMPR2, C4B, C7, C9orf40, CA14, CACNB3, CAMKK1, CAP2, CAPG, CARHSP1, CASC3, CCL21, CCL23, CCND1, CD48, CDC42BPA, CDCA5, CDCA7, CDK2AP1, CDK4, CDK5R1, CDT1, CEP44, CERS6, CHCHD2, CHD6, CNOT9, COL6A1, COMT, COX7B2, CPEB4, CR1, CREB3, CRKL, CRLF1, CTDSP2, CXCL8, CYP1B1, CYP4F22, CYTH2, DBI, DDIT4, DDOST, DDT, DHRS2, DMXL1, DOCK5, DOP1B, DSC2, DSG2, DUSP5, E2F7, EFHD2, EIF5, EPCAM, EPHA4, EPM2A, ESPL1, ESRP1, ETV1, EVI2B, EXOC5, EXOC6B, F7, FADS2, FARSA, FCGR2B, FHDC1, FOXL2, FOXS1, FRMD5, FRYL, GAA, GABRE, GALNT4, GGH, GHDC, GHR, GK3, GLA, GLI3, GLRB, GLS, GPAT4, GRIN1, GSDME, GUK1, HAUS4, HCK, HIGD1A, HINT1, HLA-DRA, HNRNPA2B1, HNRNPU, HOXB9, HOXD8, HSPA6, HSPB2, HSPH1, IDS, IFITM2, INF2, INPP1, IQCE, ISCA1, ITFG1, JAML, KCNJ4, KCNN4, KHDRBS1, KIAA1217, KIF15, KLF9, KPNA2, LARP6, LCOR, LONP1, LPIN1, LPP, LRRC23, LRRC8B, LSM14A, MAF, MAN2A1, MAOA, MAP3K5, MAP4, MAPK6, MATR3, MAVS, MCC, MCOLN3, MDGA1, MET, MGAT3, MGST2, MIOS, MIPOL1, MORC3, MSMO1, MUC2, MXRA7, MYC, MYH9, MYLK, MYO10, NAB1, NCF4, NDC80, NDUFAF4, NEK9, NFE2L3, NID2, NRGN, NUP153, NUP210, NUP58, OMD, OR10K1, OR51I2, OSBPL1A, PAK5, PAM, PCTP, PDCD1, PEX2, PGD, PHYH, PIM1, PLEKHG1, PLPP6, PNMA1, POP4, PPP3CC, PPRC1, PRKACA, PROS1, PRP4K, PRPF4, PSMD8, PTK2, PTRH2, RAB2A, RAB40C, RARRES2, RBM7, REEP1, RIDA, RIF1, RPAP2, RPS6KA5, RSPH14, RSU1, S1PR5, SCAMP1, SCD, SCN1B, SDC4, SDHB, SEH1L, SEMA6A, SFSWAP, SH2D1A, SLC16A3, SLC19A2, SLC29A1, SLC3A2, SLC67A2, SLC6A19, SLC7A5, SMC1A, SNU13, SOD1, SORL1, SPC25, SPG7, SPHK2, SPMAP2, SSBP3, SSR3, ST6GAL2, SYT12, SYTL2, TACSTD2, TBC1D13, TBCB, TBXT, TENT4A, TFF3, THBS1, THRAP3, TIMM17A, TIPRL, TK2, TMEFF1, TMEM123, TMEM14B, TMEM230, TMOD2, TNFAIP2, TRIM27, TRIM5, TSHB, TSPAN7, TST, TTI1, TUBG1, TUT7, TWF1, UBE2N, UBE3C, UFD1, UNCX, UQCR10, USP5, VAMP7, WDR48, WIPI1, WRN, WWC1, XPO6, YEATS4, ZC3H3, ZDHHC3, ZFP36L2, ZFX, ZHX3, ZMIZ1, ZNF37A, ZNF471, ZNF593, ZNF669, ZRANB1

Column: ADVS-8-2101458-s013.xlsx-S_Table_8_3_GSE21032-Unnamed_249
Caption: Supporting Table 8.3  Click here for additional data file
Genes (301): AASS, ACAT1, ACOX1, ADCY9, ADGRB2, ADH1C, AK1, AKT3, ALDH1A2, ANAPC5, ARHGAP1, ARID3A, ARID3B, ARIH2, ARPC4, ATG13, ATP2B3, ATRX, AURKA, BCAT1, BICC1, BMPR1A, BRD9, BUB1, C19orf12, C1QA, C3orf18, C6orf62, C9, CACFD1, CACNB4, CASP1, CASQ1, CCDC121, CCL20, CCL22, CCNE1, CCNG1, CCSER1, CD180, CD24, CD36, CD79A, CD93, CDC45, CDK16, CES1, CISH, CLEC1B, CLEC2B, CNIH3, COG1, COL1A1, COL27A1, COL5A2, COL6A2, COPS7B, COX20, COXFA4, CTNNAL1, CTSA, CXCL12, CYRIA, DCAF1, DCAF8, DCLK1, DDR2, DHRS2, DHX16, DIAPH1, DLG4, DNAJB6, DNASE1L2, DNMT3L, DUSP3, EIF1AX, EIF5A2, ELOVL1, EMC3, EMILIN1, ENDOD1, ENO3, ENPEP, EPB41L4A, EPB41L5, ERRFI1, ETV4, EXT1, F10, F9, FAM234B, FEV, FH, FHDC1, FHL1, FILIP1, FOSL1, FSAF1, FUBP1, FYN, GARIN1A, GBP5, GEMIN6, GLA, GLUD2, GNB5, GNPDA1, GPCPD1, GRHL1, GRIN2A, GRK5, H2BC14, H2BC5, HEY2, HLA-E, HM13, HMGA2, HMGCL, HOOK3, HSPA12A, IFI30, IFIT3, IFNB1, ITGAX, ITPK1, KCNJ2, KDSR, KERA, KIF4A, KLHL9, LAMTOR5, LDHB, LHX5, LIMK2, LKAAEAR1, LSR, MAFB, MAGEC1, MAN1C1, MAOB, MAP9, MAPK7, MARK4, MBD3, MCM5, MET, MFAP2, MLPH, MMRN1, MNDA, MSTN, MTSS1, MX1, MYH3, MYL4, MYO10, MYO1A, N4BP1, NAMPT, NBEA, NCOA2, NCOA4, NDUFA6, NDUFV3, NENF, NFATC2, NGEF, NHERF2, NMT1, NPPA, NR2F1, NRIP1, OR52D1, OR6Y1, ORC5, ORM1, P2RX4, PBK, PCBP2, PCM1, PDLIM1, PHIP, PHLDA1, PIM1, PKN2, PLK1, PLP2, PLXNB3, PMCH, PNLIP, PNN, PNPLA2, POLR2D, POM121, PPARGC1B, PRG3, PRKACB, PRKCB, PRSS3, PSMC2, PSMC5, PSPH, PTK2, PTPN11, PTPRJ, PVR, R3HDM4, RAB28, RAB3GAP2, RAB4B, RALGDS, RAMP1, RDH11, RECQL4, RFC3, RGSL1, RND3, RPL32, RRM1, RRP15, RSAD1, RUFY2, SACS, SCAMP1, SEC11A, SEMA5A, SERPINA10, SHROOM3, SIRPB1, SKA2, SKAP2, SLC12A6, SLC14A1, SLC18B1, SLC25A4, SLC2A3, SLC36A1, SLC5A6, SLC5A8, SLC7A1, SLC9A1, SLC9A9, SLCO4A1, SMAD2, SMARCA5, SMDT1, SMPD4, SMYD5, SNRPD3, SORL1, SP140L, SPAG5, SPDEF, SPIRE1, SPP2, SPRED3, SPRR1A, ST13, STAG2, STX17, STYXL1, SYNC, SYT6, TACC1, TAFA2, TAGLN3, TAOK1, TAPT1, TCN2, TCTN2, TET3, TFG, TIMP3, TK1, TMEM165, TMEM177, TMEM87A, TMOD3, TNFRSF21, TNS3, TOP3B, TOR1B, TPD52L1, TPI1, TRIM29, TTLL4, TUBA4A, TUBB2A, UCN, UNC13C, USP48, WNK3, WT1, ZFAND6, ZFP36L1, ZNF107, ZNF160, ZNF254, ZNF43, ZNF593, ZNF706

Column: ADVS-8-2101458-s013.xlsx-S_Table_8_3_GSE21032-Unnamed_250
Caption: Supporting Table 8.3  Click here for additional data file
Genes (296): ABAT, ACAA1, ACADM, ACSL1, ACVR2B, ADAD1, ADAMTS10, AK2, ALDH1L1, ALDH4A1, ALPK2, ANAPC7, ANKRD36B, APOBEC1, ARHGAP45, ARHGEF39, ARL1, ATF4, ATP6AP2, ATP6V1G1, ATXN3, AURKB, B4GALT6, BAG1, BCAP29, BMI1, BST2, BUB1B, CA13, CABP1, CACNA2D3, CAPN3, CASP4, CBX1, CCL25, CCR7, CD151, CD5L, CDC27, CDCA2, CDH2, CDK2AP1, CDK9, CENPK, CFAP161, CFAP184, CHL1, CHRNA4, CHRNA7, CLEC4A, CNOT7, CNTNAP2, COMMD4, CORO1B, CPT2, CSE1L, CTDSP2, CUL1, CXCL9, CYB561, CYB5A, CYB5B, CYBA, CYC1, CYTH3, DCC, DCLRE1B, DDX25, DHCR7, DLC1, DNM2, E2F7, ECSIT, EGR4, EHMT1, ELAVL1, ELL, ENO1, EPDR1, ERBB3, EWSR1, EXO1, FABP5, FAM162A, FAM32A, FBXO9, FCGR2B, FGF19, FGFR4, FLT1, FOXO4, GABBR2, GALE, GGTA1, GJC1, GLUD1, GMPR, GPD1L, GSPT1, GTF2H3, GTPBP2, GUK1, H3-3B, HBA1, HERPUD1, HHAT, HK2, HMGA1, HMGXB4, HNRNPDL, HS3ST4, HSPA5, IFIH1, IGFBP6, IGSF21, IL6R, IP6K3, IRX5, ITGAV, JUND, KAT2A, KCNAB1, KCND3, KEAP1, KIF3A, KMT5B, KPNA2, KRT19, KRT78, KRTAP2-4, LILRB4, LLGL2, LMO1, LMO7, LRP12, LRRC49, LRRFIP1, MAGEB2, MAGED2, MAPRE1, MBNL1, MCAM, MED17, METRNL, MGST3, MIB1, MMP9, MPHOSPH9, MRPL11, MRPL48, MRPS10, MTRES1, MUC13, MYC, MYO16, MYO19, NAA15, NCAM1, NCKAP1L, NCOA2, NCOA3, NCR2, NDUFS7, NDUFV1, NEDD1, NFKBIA, NGF, NHLH1, NPAS2, NPL, NPM3, NRIP1, NT5DC1, NUP214, NXNL2, OLR1, OR52H1, OR6K3, PA2G4, PAPOLA, PARP8, PARPBP, PCMT1, PCNP, PHLDA1, PIK3R1, PITPNC1, PML, PMPCB, PNOC, PNRC1, POGZ, POLD4, POLE3, PPM1E, PPP1R3B, PRKACG, PRR16, PRTN3, PSG9, PSMC6, PTBP3, RASD1, RECQL, RELL1, RHOB, RIF1, RNF128, RNF14, RPL4, RPS26, RRAD, RRS1, RSPO2, SAR1B, SCAMP2, SCNN1B, SCRN1, SF3A3, SHC3, SHISA6, SHROOM3, SIRT6, SKAP1, SLC11A2, SLC1A4, SLC20A1, SLC22A23, SLC25A27, SLC25A37, SLC35E1, SLC3A2, SLC4A10, SLC9B1, SLIT2, SMYD5, SNRNP27, SNRPD1, SNRPD3, SPANXN1, SPATA6, SREBF1, SRGAP1, SRGN, SRRT, SRSF11, SRXN1, SSPN, STAM, STBD1, TAF7, TBCA, TBL1X, TBXT, TELO2, TFAP2B, TGM2, TKT, TMED9, TMEM100, TNFSF15, TNS3, TOLLIP, TOR1B, TP53, TRIM25, TRRAP, TTR, TUBA1A, TUBG1, TWIST2, TXNDC11, TXNIP, UBE2W, UGT1A5, UPF2, VAMP8, VAPB, VXN, WDHD1, WDR6, ZBTB1, ZFYVE9, ZHX2, ZIC2, ZMYM1, ZMYND11, ZNF101, ZNF138, ZNF195, ZNF45, ZNF580, ZNF608, ZNF750, ZNF875, ZWILCH

Column: ADVS-8-2101458-s013.xlsx-S_Table_8_3_GSE21032-Unnamed_251
Caption: Supporting Table 8.3  Click here for additional data file
Genes (292): AADAC, AASS, AATF, ABCC6, ABR, ACOX2, ACTL6A, ACTR5, ADAM19, ADCY6, ADD3, AKAP10, AKR1C2, ALDH1A3, ALDH5A1, AMT, ANAPC5, ANGPTL4, ANLN, ANXA4, APP, AQP5, AREG, ASPM, ATF3, ATIC, ATP1B1, B4GALNT1, BAMBI, BARD1, BBS2, BCAS1, BCL2, BMPR1B, BTG1, C1D, CAPG, CARS1, CBR3, CCDC88A, CCNYL1, CCT6A, CD248, CD3G, CDC34, CDC42, CDK1, CENPH, CEP135, CEP350, CFAP97, CFD, CGNL1, CHD1, CHI3L1, CLYBL, CNPY3, CNTN2, COG5, COXFA4L2, CPSF2, CSK, CTSB, CTSV, CUL7, CXCL6, DAB2, DBH, DCLK1, DCSTAMP, DDX1, DHRS7B, DNAJC1, DNAJC15, E2F8, EEF1D, EHF, EHMT2, EPB41L5, ERP44, EXOSC8, EZR, F11, F7, FABP5, FAM149B1, FAM174B, FBXL18, FLT1, FMNL3, FN3K, FNBP1, FUBP1, FUT4, FXYD5, FYN, GBP2, GLA, GPNMB, GRIN2B, GRP, GTF2A2, HDAC1, HDAC6, HERC6, HEXA, HGSNAT, HOMER3, HOOK2, HS3ST3B1, HSD17B6, HSPB8, HYDIN, IER2, IFI30, IFIT3, IFT80, IGF2, IKZF1, IL1B, IL1RAP, IL21R, INHBB, INTS11, IRF9, JUN, KCTD7, KIF14, KIF5C, LAMC2, LDB2, LIG1, LMF2, LRP1, LRP8, LRRK1, LSM4, LUC7L2, LYZ, MAFG, MAP1B, MAPKAPK2, MAPKAPK3, MARS2, MAT2A, MATCAP2, MATN2, MCM3, MCM8, METAP2, MIEF1, MIF4GD, MINPP1, MKX, MLPH, MMP1, MPDZ, MSH2, MT1X, MTA1, MTCH1, MUC3A, MUSTN1, MYB, MYO1F, MYOM2, NDRG3, NFRKB, NIPBL, NODAL, NPB, NRTN, NTN1, NUDC, NUP107, OLFM4, OPHN1, OR2L8, OR5V1, OSGIN1, P2RX1, P2RY13, P4HA2, PANX1, PDE6C, PDLIM1, PDSS1, PELO, PEX14, PGPEP1, PHF21A, PHYH, PI4KA, PICALM, PIN4, PIP4K2A, PKIB, PLCB3, PLEKHA1, PLXNA3, PNISR, POLR1E, POP1, POU3F1, PPM1K, PPP1R15A, PRDX1, PRKAR1A, PRPF40A, QTRT2, RAC1, RAD1, RAE1, RBBP8, RBMS2, RCC1, RHPN2, RIMS3, RIPOR1, RNASE6, RNF138, RNF220, RPL12, RPRD1A, RPS13, RPSA, RSBN1, SAMD4A, SCD, SCG2, SCN11A, SCNN1A, SCRN3, SDC1, SEC14L3, SELENOS, SEMA6A, SENP1, SHCBP1, SIKE1, SLA, SLC18A3, SLC25A28, SLC25A36, SLC7A1, SLC7A11, SMARCA2, SOCS7, SPINT1, SPON2, SRRT, SSU72, SULT1E1, SYTL5, TANC1, TCAF1, TDRD6, TGFBRAP1, TIMP4, TJP2, TMEM59L, TMEM82, TMPO, TNFRSF1B, TRIB1, TRIM22, TSPY1, TTC33, TXN, UBE2G1, UBTD2, UBXN4, UGGT1, ULK2, USP2, USP7, VBP1, WDHD1, WIF1, YAP1, YME1L1, YWHAH, YY1, ZBTB43, ZBTB46, ZFHX4, ZFX, ZIC3, ZMYM4, ZNF221, ZNF652, ZNF682

Column: ADVS-8-2101458-s013.xlsx-S_Table_8_3_GSE21032-Unnamed_252
Caption: Supporting Table 8.3  Click here for additional data file
Genes (292): ABCF2, ABHD4, ABL1, ACOT7, ACTC1, ADAM15, ADGRG6, AGL, AGO2, AKR1C1, ALDH6A1, ANLN, ANPEP, APOC1, AQP3, AQP5, ARHGAP21, ARTN, ASB1, ATF3, ATP1A1, ATRNL1, AVIL, B2M, BAG1, BEX4, BICD2, BIRC5, BNC1, BSG, BTBD2, BTG3, C1GALT1, C1QA, CALM1, CAMK1, CAV2, CBLB, CCDC6, CCL4, CD27, CD55, CD6, CDH1, CDH2, CDKN2C, CELSR2, CEMIP2, CHD2, CHRNA1, CHTF18, CIB1, CIT, CLTB, CNIH3, CNN3, COL15A1, COX11, CRABP2, CRLF2, CRYL1, CSMD3, CSNK1E, CTSO, CUX1, CXCL11, CXCL9, CYB5R3, CYC1, CYFIP2, DAZL, DBN1, DCTN1, DENND2B, DENND5A, DHX15, DHX58, DNTTIP2, DOCK2, DPY19L4, DRC2, DSC2, DUS4L, DUSP2, DYRK1B, EHF, EIF2S2, EIF4E, ENDOD1, EPB42, EPRS1, ESRRA, EVA1A, FGF12, GALC, GAS6, GIGYF2, GNG2, GORAB, GRIK5, GSAP, H2AC6, H3C2, HAUS3, HCK, HCN1, HDGF, HEATR3, HELLS, HERC6, HMGA2, HOXA5, HOXA7, HS3ST3A1, HSD17B12, HSP90AA1, HSP90AB1, HSPA1L, HSPD1, IDH3B, IFT43, IL1RN, INHBA, ITGAV, KAT6B, KAT7, KIFAP3, KLK13, KPNB1, L3MBTL1, LACC1, LAMA5, LANCL2, LDHA, LGALS8, LMNA, LPAR2, LPIN1, LRATD1, LRCH2, LRRC17, LTBP2, MAGEA2, MAGED2, MATR3, MED13L, MFAP3, MGAT1, MKLN1, MOCS3, MRPL35, MT1F, MTUS1, MYL6, MYO5A, NDUFA8, NDUFB10, NET1, NEURL1B, NFE2L1, NGFR, NIT1, NNAT, NNT, NPNT, NPTXR, NRG1, NRG2, NUDCD3, NUP133, NXT1, ODAPH, OR2AK2, OR2B2, OSBP, OSBPL8, P2RY1, P4HA2, PACC1, PAFAH1B2, PBX3, PCK2, PCSK7, PDXDC1, PHB1, PHLDA1, PIK3R3, PMVK, PNMA6A, PNPT1, POLA1, POLD4, POLR1C, PON3, POU3F4, PPIB, PPP1R9B, PPP4C, PPP4R3B, PPP6R2, PRC1, PROCR, PRPH, PRR16, PRR18, PSMB8, PSMC3IP, PSMD6, PSMD7, PTPRF, PTPRK, PVR, PYGB, PYY, RAB21, RAB8B, RABGGTA, RAD9A, RBM3, RBP4, RGP1, RNASE6, ROCK1, ROCK2, RRM2, S100A12, S100A2, SAMD4A, SAMHD1, SETDB1, SGCD, SGK1, SHQ1, SHTN1, SLAMF1, SLC12A3, SLC35F1, SLC39A6, SLC7A6, SLC8B1, SMAD3, SMC1A, SNX5, SOCS5, SOD2, SOS1, SPEF2, SPNS2, SVIL, SYNCRIP, SYT11, TACSTD2, TCEA3, TCEAL9, TCF19, TECPR1, TES, TGFB1I1, THBS1, THSD7B, TIMP3, TK1, TMBIM4, TMED4, TMEM132A, TMEM132B, TMEM170A, TMEM222, TNC, TNFAIP2, TPD52, TRAM2, TRIB2, TRIM33, UBE2J1, UBE2Q1, UBL3, UCP3, UGT2B15, ULK3, USE1, USP44, VAC14, VAPA, VPS4A, WASF1, XPO1, ZDHHC14, ZMYND11, ZNF222, ZNF493, ZNF608

Column: ADVS-8-2101458-s013.xlsx-S_Table_8_3_GSE21032-Unnamed_253
Caption: Supporting Table 8.3  Click here for additional data file
Genes (288): AASDH, ACAT1, ADARB1, AK4, AKT1S1, ALDH5A1, ALG8, AMELY, AMPD3, ANP32A, APOC2, ARNT, ASF1A, ASS1, ATP2A3, ATP2C2, B4GALT5, BAIAP2, BAMBI, BCAR3, BCL11A, BCL2A1, BIRC2, BMP7, BSG, C18orf21, C5AR1, CA7, CAV2, CCDC85B, CCNA2, CCND1, CCT2, CD72, CDC34, CDK10, CDK4, CDYL, CLCA1, CLINT1, CMA1, COL6A2, COPB2, CR1, CRABP2, CRISPLD1, CTSH, CXCL5, CXCL6, CXCR3, DAAM2, DDI2, DIO1, DLG1, DNAJB1, DNAJC5, DOCK10, DOCK9, DOP1A, DTYMK, EIF4E2, EIF4EBP2, EMSY, ENO2, ENOX2, ESPN, EVI2A, EVL, EZH2, FAIM, FAM111A, FBLN5, FETUB, FGG, FOXJ1, GAA, GAPDHS, GCA, GJB3, GNAI3, GNAS, GPR31, GRIN2C, GRK2, GRM8, GSTA4, GSTM1, GTF2IRD2B, GTPBP2, H4C3, HCFC1R1, HES2, HK2, HMGN1, HNRNPA1, HNRNPK, HS3ST2, ICA1, IFI16, IFI44L, IKBKG, IL1B, IL6, IL6ST, INPP4B, ISCU, ITGB7, JTB, KCNMA1, KCNS3, KIAA1549L, LAMC1, LANCL1, LAT2, LCAT, LCN2, LCP1, LDLR, LRP2BP, LTN1, LUZP1, M1AP, MAFG, MAGEB1, MAPK1, MASP1, MCF2L, MELK, MGAT5, MIA3, MID1, MINDY3, MPP1, MRPL19, MS4A4A, MSH3, MTX1, MYBBP1A, MYEF2, NABP1, NACC2, NAMPT, NCAPH, NDST1, NDUFS4, NEU1, NLRX1, NME6, NOB1, NOLC1, NOSIP, NR2F2, NRG2, NRXN1, NUDT6, NUSAP1, OCLN, OLFML2B, OR2L3, PAX8, PCLAF, PCYT1A, PDCD5, PDE4B, PGAM2, PGPEP1, PGRMC1, PHKG2, PHLDA2, PHOX2A, PIK3R1, PJA2, PKP1, PLA2G7, PLCL2, PLXNA3, PMEPA1, POLA1, POSTN, POU3F1, PPP1R26, PRKAR1B, PRKCA, PRKCQ, PRRX1, PSMD10, PTBP1, PTGER3, PTPN6, PTRH1, RAB11FIP5, RAB1A, RAB3GAP1, RAD17, RAPGEF2, RBFOX2, RBP1, RFX5, RGMB, RHEBL1, RNASEH2B, RNF187, RPA3, RPL19, RRM2, RTF1, RUNX3, S100A11, S100A2, SAFB2, SAMD4B, SAT1, SCAMP3, SDCBP2, SDF2L1, SELENOM, SELENOP, SERPINE1, SERTAD1, SH3D19, SHCBP1, SHISA7, SLBP, SLC2A10, SLC37A1, SLC39A8, SLC7A5, SMARCA2, SNCA, SNRNP70, SNX7, SORT1, SOS2, SPEN, SPRED1, SPTBN4, SRCAP, SRGAP2, SRSF7, SSH1, ST6GAL1, ST6GALNAC4, STIM1, STON2, STX6, STXBP6, TATDN3, TAX1BP1, TBCA, TCEA3, TCHH, TDRP, TET2, TEX2, TGFBI, TKT, TMEM107, TMOD2, TMT1B, TNFRSF11B, TNFRSF4, TNIP2, TOMM22, TPM4, TRIB2, TRIM32, TSFM, TSPAN3, TSPAN31, TYMS, VAV2, VCF1, VPS54, WDR13, WDR4, WNT4, YES1, ZFPM1, ZIM3, ZMAT2, ZNF107, ZNF136, ZNF185, ZNF207, ZNF232, ZNF316, ZNF706, ZPR1

Column: ADVS-8-2101458-s013.xlsx-S_Table_8_3_GSE21032-Unnamed_254
Caption: Supporting Table 8.3  Click here for additional data file
Genes (278): ABCA5, ABL2, ACTL6B, AGO1, AHR, AKAP14, ALDH1A1, ALPL, ANAPC11, ANGPT4, APBA2, APTX, ARFGEF3, ARHGAP25, ARL4C, ARPC1B, ASCC3, ASL, ASNS, ATP6V0A1, BAZ2A, BEX2, BLCAP, BLMH, BSPRY, C1QTNF4, CACNB3, CALM1, CALM2, CAPN1, CAT, CAV1, CBX5, CCDC102A, CCDC57, CCDC93, CCPG1, CD14, CD33, CD83, CDC42SE1, CDC45, CDCA3, CDCA5, CDK10, CEP15, CFAP61, CFLAR, CHRM5, CHST15, COL10A1, COL6A1, COPA, CPE, CRYZ, CRYZL1, CST7, CTSA, CTSO, CWC27, CXXC5, CYB5R5, CYP2F1, CYP39A1, CYP3A5, DCAF7, DEPDC1B, DEPP1, DHFR, DNAJC6, DUSP14, DYRK2, E2F1, EBNA1BP2, EFHB, EIF1, EIF4G1, ELFN2, ELOVL3, EMILIN1, ENO2, ENPEP, ENPP3, ENTPD5, EPHA1, ETS1, EYA2, FAM86B1, FEV, FGA, FLI1, FOXN2, FUCA1, FZD10, GADD45A, GALNT10, GAS2, GATA3, GATD3, GGT6, GJB6, GNAQ, GTF3C2, H1-2, H1-6, H6PD, HAVCR1, HHIPL2, HLA-DPA1, HLA-DRA, HNRNPUL1, HS3ST1, HSPB8, HTRA1, IFI44L, IFIT3, IFITM1, IFNK, IGFBP5, IL1A, IMMT, INCENP, IPO9, IQGAP1, IQSEC1, ITM2C, ITSN2, IVNS1ABP, KCNE3, KEL, KIN, KLF10, KSR1, LANCL1, LARP4, LARS1, LCAT, LGALS3, LGALS9, LILRB1, LIMD2, LLGL2, LMBR1L, LNPK, LRIG1, LRRC41, LSR, LTF, MAL, MAN1C1, MAP7D3, MCHR1, MCM5, MMP9, MOGS, MORC3, MRPL17, MRPL19, MRPL48, MT1E, MYL6B, MYO10, NAAA, NDUFAF4, NISCH, NMNAT2, NREP, NRG3, NUMBL, NUPR1, OAS1, OR1I1, OR2M2, OSMR, P2RX7, PAM, PAQR7, PATZ1, PHACTR2, PIM2, PIMREG, PITX1, PLA2G7, PLAAT3, PLAUR, PLTP, PMAIP1, POGZ, POLA2, POM121, POMC, PON1, PPIL2, PPM1L, PPP1R13B, PPP1R2, PPP2R1A, PRKAR2A, PRKCD, PRRT3, PRRX1, PSMB8, PTPRC, QPRT, RAB21, RAD21, RAD23B, RAD54L, RAG2, RAI14, RBMS3, RDH5, RESF1, RFXANK, RHOB, RHOJ, RIPK1, RRAS2, RTRAF, RUNX1T1, S100A4, SASH3, SEC24D, SELENON, SEMA3A, SEMA3E, SERINC1, SERPINB2, SF3B1, SHARPIN, SHISA7, SIKE1, SKIL, SLC12A3, SLC25A31, SLC27A2, SLC35E1, SLC43A3, SLC4A1AP, SLC6A8, SLC71A2, SND1, SNRNP25, SNX2, SP110, SRSF9, STXBP1, STXBP6, SUSD4, SYNCRIP, SYNGR2, TANGO2, TDRP, TFDP2, TFF3, TMBIM6, TMEM129, TMEM51, TMEM54, TMEM62, TMPRSS2, TOX, TPRKB, TRAPPC4, TRIM6, TSNAX, TTC38, UCP3, USP13, USP47, WLS, XCL1, ZFP36L2, ZMYND11, ZNF138, ZNF221, ZNF277, ZNF287

Column: ADVS-8-2101458-s013.xlsx-S_Table_8_3_GSE21032-Unnamed_255
Caption: Supporting Table 8.3  Click here for additional data file
Genes (279): ABCC1, ABCG2, ABCG5, ACAD8, ACOT12, ACP1, ACTR2, ADAT2, ADCYAP1R1, ADIRF, ADSL, AGFG1, AIF1, AK3, AMN1, ANKRD10, ARG2, ARHGAP29, ARHGEF11, ARL6IP5, ASAH1, ATAD2, ATP5MC3, ATXN2L, BBOF1, BBX, BCL6, BCS1L, BIRC3, BMI1, C11orf21, C16orf54, C1orf116, C3orf52, CACYBP, CALM3, CAVIN1, CCDC88C, CCNE1, CCR5, CDYL, CFHR3, CFI, CHD2, CHUK, CIAO2B, CLN3, CLPB, CNOT3, COL13A1, CRACDL, CRYBG2, CRYM, CSF1, CTNNA1, CX3CL1, CXCL10, CXCL9, CYP2C18, DCTN2, DDX4, DHODH, DNAJC12, DNAJC9, DNASE2, DOLPP1, DSG2, DSTN, DYNLL1, EBNA1BP2, ECT2, EFHC1, EIF3J, EIF5A, EML2, ENOX2, EXO1, EXT2, F3, FADS2, FAM131B, FAM13B, FAM43A, FANCA, FGF12, FGF13, FHL1, FKBP8, FNDC11, FOXB2, FOXP2, FRG2, GADD45B, GINS3, GLYR1, GNB3, GNB5, GRAMD1A, GREM1, GRIN2D, GRN, GSTA4, HDC, HMGCR, HMX3, HOXA13, HR, HS6ST2, ID2, IER3, IL13RA1, IL21, IL7, IL7R, INTS10, IP6K2, ITGB4, IVNS1ABP, KLF11, KLHL27, KMO, LARP7, LARS2, LCMT2, LDHB, LGALS3, LIF, LIMA1, LMNB1, LRP1, LXN, LYPD5, MAGED2, MAP3K1, MAP3K14, MAP3K4, MAP4K2, MAT2B, MBL2, MCUB, MDH1, MED17, MED24, MEN1, MPP1, MRC2, MSANTD3, MT1E, MTHFS, MTMR3, MYB, MYH9, MYL4, NAA38, NDUFB5, NEFL, NFIB, NME1, NOTCH4, NRG4, NSUN5, NUP153, NUP62, OOSP2, OPA1, OR2T33, OR52E4, OSBPL1A, OTOF, P2RX7, P2RY1, P2RY13, PAPPA, PCDHGC3, PDK1, PFKP, PHB1, PIAS1, PIGN, PLA2G12A, PLSCR4, PNO1, POC1A, POFUT1, POMZP3, POP5, PPAT, PPBP, PPP1R27, PRIM2, PRKAG2, PRKAR2B, PRR16, PTH1R, PTPRF, PTPRM, PXDC1, RAB32, RAC1, RANBP2, RBM25, RCAN1, RDH11, RER1, RGCC, RPP40, RPRM, RPS23, RRM2, RSAD2, RSL1D1, S100A2, SAYSD1, SCCPDH, SCGB2A1, SCN10A, SCRIB, SEC22B, SFTPB, SGMS1, SIRT1, SLC25A37, SMARCA4, SMIM12, SMIM29, SMPDL3A, SNRPD3, SP100, SP140, SPIN1, SSBP3, ST14, STAM, STAT5A, STK32B, SYBU, SYNCRIP, TAF10, TASOR2, TBCE, TCF7L2, TCFL5, TDRD7, TFRC, TGFA, TIMP3, TLR7, TMED10, TMEM38B, TNFAIP2, TNFSF10, TP53INP1, TRIB3, TRIM26, TRIM32, TTC3, TTC38, TWF1, UBE2D4, UBE2O, UGDH, UGGT1, UNC5B, UPK2, VARS1, WDR75, WFS1, ZBP1, ZFYVE16, ZKSCAN5, ZMIZ1, ZNF140, ZNF395, ZNF492, ZNF516, ZNF532, ZNF703, ZNF777, ZRANB2

Column: ADVS-8-2101458-s013.xlsx-S_Table_8_3_GSE21032-Unnamed_256
Caption: Supporting Table 8.3  Click here for additional data file
Genes (281): ABCG1, ACAN, ACTN1, ADAMTS10, ADCY9, ADGRG6, ADGRL2, AKAP13, AKR1A1, AMPD2, ANKS1A, ANO6, APOE, AR, ARHGAP29, ARHGEF10, ATG5, ATP1A1, ATPSCKMT, AVP, C21orf91, CA7, CACNB3, CALR, CARD9, CASP8, CAT, CDC20, CDC37L1, CDC40, CDH4, CDK1, CDK4, CDKN2C, CENPA, CEP162, CFLAR, CHRNA3, CLDN7, CLDN9, CLIP2, CLPTM1, CLPX, CLTA, CNOT9, COBL, COPS6, COQ8A, CPNE6, CRISP3, CSNK2B, CTIF, CTSK, CXCL12, CYP1B1, CYP3A43, CYTIP, DAAM1, DACT3, DAXX, DBF4, DCTPP1, DDB1, DDOST, DIRAS2, DIRAS3, DIS3, DLG1, DNMT3B, DYNC2LI1, DYRK4, ECI2, EDNRB, EEF1D, EFNA1, EGR3, EHBP1L1, ELF5, ERBB4, F11R, F2RL1, FADS2, FAM133B, FAM168B, FBXO43, FMNL1, FNDC3B, FUCA2, FUT8, FZD1, FZD6, GALNT10, GALNT16, GAPDHS, GGPS1, GLS, GNB4, GPSM2, GRIP2, GRWD1, GSTM1, GSTM2, H2AX, H4C11, H4C9, HAND2, HMGA2, HMX1, HNRNPD, HOOK3, HPS6, HS6ST1, HSD17B7, HSPH1, IARS2, IFI35, IGF1, IGFBP7, IGL, INCENP, INPP5D, IRAK1, IRF5, ITGB1, ITGB2, ITM2B, KCNJ10, KCNK4, KCTD5, KDM5C, KIAA0408, KPNA2, LAMC1, LAMTOR3, LEF1, LGALS3BP, LGALS9, LGR4, LOXL1, LPO, LRRFIP1, LUZP1, LY6D, LYSET, MANF, MAPK8, MDH2, MEIS1, MICALL1, MIF, MMD, MOB3C, MTA3, MYCL, NADK, NAV2, NENF, NME3, NOP53, NPNT, NRG1, NRTN, NUB1, OASL, OCLN, OPA1, OR2M7, OSBPL1A, P4HTM, PACC1, PAH, PDCD10, PDIA6, PDLIM2, PELI2, PES1, PF4, PFDN6, PHAX, PHLDA2, PLRG1, PLTP, PMP22, POLB, POLD4, PPY, PRDM16, PRKX, PROC, PRPF18, PSMB9, PSMD1, PTPN12, PTPRD, PTPRS, PVRIG, PXK, RAB15, RAB1B, RAC2, RAD51AP1, RANGAP1, RBM6, RETREG3, RHBDF1, RHOB, RNF128, ROR1, RPL37, RPS6KC1, RRM2, RUNX2, RXRA, SAP30, SAP30BP, SEMA3F, SERPINB8, SFT2D3, SLC19A1, SLC22A11, SLC25A4, SLC2A6, SLC2A8, SLC6A12, SLIT2, SLX1B, SMURF1, SNRNP40, SNRPC, SNX25, SOX1, SOX4, SPDL1, STC2, STEAP1, STK17A, STXBP6, TDO2, TEX11, THRSP, TIMM8A, TIMP1, TLX2, TMBIM6, TMED10, TMED9, TMEM127, TMEM35A, TNNC1, TOP2A, TOR1B, TRAF5, TSC1, TSC22D1, TSPAN1, TSPAN14, TSPO, UNC93B1, UPF3B, URGCP, USP24, VDR, WDR17, WWC1, YWHAZ, ZAP70, ZBTB16, ZDHHC18, ZEB1, ZFR, ZFTRAF1, ZNF117, ZNF141, ZNF215, ZNF318, ZNF580, ZNF705G, ZNF77, ZNRD2, ZSCAN12, ZYG11B
